Paper: PMC2798984
Gene lists read by software from the paper's tables and supplementary files (Rummagene). Names were converted to human gene symbols, whatever the organism studied; row order is not kept.

Column: 12177_2009_Article_9034.nxml--Cytokines
Caption: Th**2**  Cytokines in retina neural protectionIFN-b1aIFN-b1bIFN-gIL-1IL-1bIL-2IL-4AnimalsIL-6IL-10IL-27STAT3TNF-aLeukocyte recruitmentT autoimmunity
Genes (8): IL10, IL1B, IL2, IL27, IL4, IL6, STAT3, TNF
